Source: Rummagene, which extracts columns of genes from supplementary tables. Genes are given as human symbols even where the study used another organism, and not in the table's order.

Genes (19): BAG1, EDC3, EIF2B2, ERLIN1, FAF2, PSMD14, RBBP7, RFFL, RPAP3, RPL23A, RPL24, RPL27, RPL29, RPL34, RPL37, SERPINB12, SERPINB3, SKIC3, TGM3
Column: mmc4.xlsx-Sheet1-siRNA_targets
Caption: Table S3

Genes (119): ABLIM1, AKR1B1, ANXA6, APMAP, APOB, ARF4, ARPC3, ARPC5, BAG2, CALM1, CALML3, CCDC86, CDIPT, CFTR, COXFA4, CYC1, DHCR7, DNAJB12, DNAJC19, EDC3, EFHD1, EFHD2, EIF2B2, ERLIN1, EXOC1, EXOC3, FAF2, FLNB, FSCN1, FUS, GEMIN4, GNAS, GNB2, GNG12, GNG5, H1-3, H1-4, H2BC18, H2BC21, H3-3A, H3-4, H4C1, HAX1, HMGA1, HRNR, HSD17B12, IGF2R, INPP5K, IPO4, IPO7, IPO8, IPO9, ITPA, KIF2C, KRT16, KRT17, KRT6B, LIN28B, MAGED2, MIB1, MOB4, MYCBP2, MZT2B, NAP1L4, NDC1, NDE1, NUCKS1, PACSIN3, PDIA3, PLEC, PNP, POF1B, PRKAR2A, PRKDC, PSMD14, RAB21, RAI14, RANBP2, RBBP7, RDX, RIDA, RO60, RPAP3, RPL23A, RPL24, RPL27, RPL29, RPL34, RPL37, RTL8A, S100A14, SAAL1, SCFD1, SERPINB12, SERPINB3, SF3B6, SIPA1L3, SKIC3, SLC25A3, SLC35B2, SORT1, SPART, SPECC1, STK26, SVIL, TELO2, TGM3, THEM6, TMEM115, TMEM33, TMOD3, TPM4, TRADD, TRAFD1, TSC2, TUBGCP4, UBA52, WRNIP1, XPO1
Column: mmc3.xlsx-P67L_L206W_pathway_revised-Unnamed_0
Caption: Table S2

Paper: PMC10579539
